Paper: PMC3880791
Gene lists read by software from the paper's tables and supplementary files (Rummagene). Names were converted to human gene symbols, whatever the organism studied; row order is not kept.

Column: v1.xml-Table_2-1
Genes (7): IL10, IL23A, FASLG, CALM3, IFNA5, IFNA1, GAPDH

Column: v1.xml-Table_2-2
Genes (6): CD44, CD70, CD40LG, CREB1, CD3E, CD247

Column: v1.xml-Table_2-3
Genes (8): RELA, CTLA4, FCER1G, FOXP3, FOS, CREM, GATA3, FASLG

Column: v1.xml-Table_2-4
Genes (8): ICAM1, IL21, HDAC1, IFNG, IL2, IL6, IL17F, IL17A

Column: v1.xml-Table_2-5
Genes (8): PRKCQ, NFATC2, PRKAR2B, PPP2CA, PPP2CB, PRKCD, PDCD1, PRKAR1B

Column: v1.xml-Table_2-6
Genes (5): SYK, ROCK1, GAPDH, PTGS2, EZR
